Paper: PMC12830193
Source: Rummagene, which extracts columns of genes from supplementary tables. Genes are given as human symbols even where the study used another organism, and not in the table's order.

Column: mmc1.xlsx-Sheet1-Unnamed_7
Genes (6): DLGAP1 FHIP1A COL4A3 FBXL7 FOXN1 GRID1
